Paper: PMC9125046
Source: Rummagene, which extracts columns of genes from supplementary tables. Genes are given as human symbols even where the study used another organism, and not in the table's order.

Column: main.pdf-7-AC4
Genes (9): ADCY5 ADCY6 ADCY7 ADCY8 MAPRE2 MAPRE3 STAG1 STAG2 STAG3
